Paper: PMC9009243
Source: Rummagene, which extracts columns of genes from supplementary tables. Genes are given as human symbols even where the study used another organism, and not in the table's order.

Column: fnins-16-844422.nxml--Gene
Caption: et al., 2018. Additionally, 15 mRNAs had been linked to neurogenesis or neuropsychiatric disorders (**Table 3**)  The potential function of 15 mRNAs in neurogenesis or neuropsychiatric disorders based on previous studiesBAIAP3CCR9E2F2ECHDC3HIP1KCNE1KCNN4KREMEN1LRG1MC1RN4BP3NLRP6SFRP2SLC24A3UBB
Genes (15): CAPZA1 DNAJC3 EPB41 HNRNPA2B1 LINS1 LRCH3 MMD NDUFS4 PCMT1 POC1B SKA3 SMARCA5 SUPT20H USP45 ZFAND1

Column: fnins-16-844422.nxml--mRNA
Genes (15): BAIAP3 CCR9 E2F2 ECHDC3 HIP1 KCNE1 KCNN4 KREMEN1 LRG1 MC1R N4BP3 NLRP6 SFRP2 SLC24A3 UBB

Column: Table_1.docx-0-gene
Caption: was used as the endogenous control, detailed information about these primers was provided in **Supplementary Table 1**  Click here for additional data file
Genes (14): CAPZA1 DNAJC3 EPB41 HNRNPA2B1 LINS1 LRCH3 MMD NDUFS4 PCMT1 POC1B SKA3 SMARCA5 USP45 ZFAND1
